Paper: PMC5737375 (part 2 of 2)
Gene lists read by software from the paper's tables and supplementary files (Rummagene). Names were converted to human gene symbols, whatever the organism studied; row order is not kept.

Column: mammoth_supplementary_material_1_dsx007.xls-WM_KEGG_-_WebGestalt-Unnamed_5
Caption: protein-coding genes with a start loss and 18 protein-coding genes with pre-mature stop codons (**Supplementary Material S1**)  Click here for additional data file
Genes (341): AASS ABCA12 ABCA4 ABCA5 ABCB1 ABCB11 ABCB5 ABCC10 ABCC11 ABCC2 ABCG8 ABL1 ACAA2 ACADL ACADM ACAP3 ACOX2 ACSL5 ACSM4 ADCY6 ADRB2 AFDN AGRN AK1 ALG11 ALG8 ALOX12B AMPD1 ANPEP AOX1 AP4B1 AP4E1 APAF1 APOA4 APOB ARAP1 ARAP2 ARAP3 ARFGAP1 ARHGEF6 ASAH1 ASAP3 ASH1L ATIC ATP2A3 ATP2B4 ATP5MC2 ATP5MC3 BAAT BAK1 BIRC2 BMAL1 BMP2 BMS1 BRCA2 BRS3 C5 C5AR1 C6 CACNA1F CACNA1I CAD CAPN1 CAPN2 CCDC6 CCL17 CCL24 CD1D CD1E CD4 CD55 CD7 CES5A CHAT CHMP4A CHPT1 CHRNA6 CHRNA9 CHRNB3 CIRSR CNDP1 CNTF COL6A6 COQ2 COX4I1 CR2 CSF1R CSF2RA CSF3R CTNS CTSE CTSH CTSS CUBN CYP17A1 CYP2U1 CYP39A1 DDC DEGS1 DHCR24 DLL3 DLST DNAJC6 DRD2 DSG1 DSG2 DTX2 EGF EHHADH EIF2AK2 ENPP1 EPHB3 EPS15 F11 F5 F8 FABP2 FABP4 FAH FASN FCSK FGA FLNB FLOT2 FLT1 FN1 FPGS G6PC1 G6PC2 GABRR2 GALNT11 GANC GBA1 GHR GLB1 GLDC GLRA1 GM2A GNL3 GNL3L GNRHR GPD2 GRK6 GRK7 GSTZ1 GTPBP4 HRH1 HSD17B4 HTR1E HYOU1 ICOS IDH2 IDH3G IL17RB IL22RA1 IL24 IL4 INHBE INPP5D IRAG1 IRS1 ITGA10 ITGA11 ITGA5 ITGA8 ITGAE ITGAX ITGB4 ITPR1 JAG1 JAM2 KCNMB3 KCNQ1 KHK KNG1 LAMA2 LAMB1 LAMB2 LAMB3 LAMC2 LAMP1 LAMP3 LMO7 LPGAT1 LSG1 MAN1C1 MARS1 MASP2 MBL2 MBOAT2 MCCC2 MCHR2 MECOM MGAT4A MGAT4C MGAT5B MMP9 MPDZ MPI MTR MVD MYH1 MYH13 MYLK NADK NAGA NAT10 NGEF NGFR NLGN2 NMBR NOTCH2 NPC1 NPC1L1 NPLOC4 NSD1 NT5C NUDT9 NUP210 NUP210L NUP214 NUP50 NUP62 OXSM P4HA2 PAK5 PCYT2 PDCD6IP PDE6B PDE7B PDGFRB PER3 PEX1 PEX11G PFAS PGS1 PIK3C2A PIK3C2G PIP4K2A PLA2G4E PLAU PLCB3 PLOD1 PLXNA3 PLXNB1 PLXNC1 POLA1 POLG POLR3G POM121L2 POP1 PPP1R3C PPT1 PSAP PSD2 PSEN2 PTK2 PTPN1 PTPRC PTPRJ QDPR RAG1 RALGDS RBM28 RELN REV3L RIOK1 RORC RPN1 RPN2 RPP38 RXFP2 RYR1 RYR3 SCD SEC24C SEC31B SELENOI SELPLG SEMA3F SEMA6A SEMA6C SENP2 SERPINB1 SERPINE1 SERPING1 SETD1B SETD2 SETD7 SI SIGLEC1 SLC11A2 SLC26A3 SLC26A7 SLC33A1 SLC4A5 SLC5A1 SLC9A4 SLIT1 SMPD1 SMPD2 SOCS4 SORBS1 SPN SSH2 ST6GALNAC5 TACR3 TAS1R2 TBXAS1 TCN2 TCOF1 TFG TFRC TIAM2 TJP1 TJP2 TKTL2 TLN2 TMLHE TNR TPH1 TREH TRIT1 TSC2 TTN TXNRD1 UBE2G2 UBE4B UBXN6 UCK2 UPF3A USP8 VAPA VCAN VEGFD WARS1 WASF3 WDR3 XDH ZAP70 ZFYVE9

Column: mammoth_supplementary_material_1_dsx007.xls-AsE_fixed_aa_substitutions-Gene
Caption: protein-coding genes with a start loss and 18 protein-coding genes with pre-mature stop codons (**Supplementary Material S1**)  Click here for additional data file
Genes (1569): A2M A2ML1 A3GALT2 AADAC AAK1 AATF ABCA12 ABCA3 ABCA4 ABCA6 ABCA9 ABCB11 ABCB4 ABCB5 ABCC1 ABCC11 ABCC2 ABCC3 ABCG1 ABHD5 ABI3 ACACB ACADM ACAN ACCSL ACD ACIN1 ACKR1 ACOX2 ACOX3 ACSL1 ACSS2 ACTBL2 ADAM28 ADAM9 ADAMTSL1 ADAMTSL4 ADCK2 ADCY7 ADGRE1 ADGRE2 ADGRE3 ADGRF1 ADGRF3 ADGRG3 ADGRG4 ADGRG7 ADGRL2 ADGRV1 ADORA2B ADORA3 ADPRHL1 AEN AFAP1L1 AFDN AFG1L AFTPH AGFG2 AGTRAP AHCTF1 AHNAK AHNAK2 AKAP3 AKAP8L AKIP1 AKR1A1 ALB ALDH1A3 ALDH1B1 ALDH3A1 ALDH4A1 ALDH7A1 ALDH9A1 ALG11 ALG13 ALKBH3 ALMS1 ALPK1 ALPK2 AMACR AMBP AMER1 AMTN ANKDD1B ANKK1 ANKRD10 ANKRD12 ANKRD17 ANKRD50 ANKRD53 ANKRD61 ANKZF1 ANLN ANO5 ANO6 AOX1 AP4B1 APAF1 APC APCDD1 APLN APOF APOLD1 APOO ARAF ARAP3 AREL1 ARFGAP3 ARHGAP11A ARHGAP20 ARHGAP30 ARHGAP36 ARHGAP4 ARHGEF12 ARHGEF2 ARHGEF26 ARHGEF9 ARID1A ARMC9 ARSG ASB2 ASCL4 ASIC1 ASTE1 ASXL1 ASXL3 ATAD5 ATG10 ATG16L1 ATG2B ATG7 ATM ATP10B ATP11A ATP11B ATP13A4 ATP1A4 ATP2C2 ATP6V1B1 ATRN ATRX ATXN7 ATXN7L2 AVEN AWAT2 AXDND1 AXIN1 AXL AZGP1 B2M B3GALT1 B4GALT6 BAAT BAD BBS12 BBS2 BCAM BCLAF3 BCORL1 BDKRB2 BEND3 BFAR BICC1 BIRC3 BIRC6 BLNK BLTP2 BLTP3A BLTP3B BMP2K BNIPL BOD1L1 BORA BPIFA1 BPIFB1 BPTF BRCA1 BRCA2 BRIP1 BRSK2 BSN BST2 BTBD8 BUB1 BUD13 C10orf90 C12orf43 C17orf67 C19orf18 C1orf116 C1orf167 C20orf173 C2CD2 C3AR1 C5orf22 C5orf34 C5orf52 C6 C9 CA6 CABIN1 CACNA1E CACNA2D4 CACNB2 CAD CALHM6 CAMKK2 CAPN5 CAPS2 CASD1 CASP8AP2 CATSPER1 CBLC CC2D1B CC2D2A CCBE1 CCDC110 CCDC125 CCDC136 CCDC141 CCDC146 CCDC15 CCDC163 CCDC198 CCDC22 CCDC27 CCDC57 CCDC77 CCDC88A CCDC88C CCL24 CCNJ CCP110 CD109 CD163L1 CD177 CD180 CD1C CD244 CD38 CD40 CD44 CD68 CDC5L CDC6 CDCA2 CDH16 CDH17 CDH23 CDH3 CDH6 CDHR2 CDK12 CDK15 CDON CDRT4 CELSR1 CENPE CENPF CEP120 CEP126 CEP152 CEP162 CEP170 CEP170B CEP192 CEP250 CEP290 CEP63 CEP95 CER1 CERS2 CES2 CES3 CFAP107 CFAP20DC CFAP221 CFAP410 CFAP44 CFAP57 CHAC2 CHAF1B CHD6 CHD7 CHI3L2 CHIA CHRDL1 CILP2 CIMIP2B CIP2A CIRSR CKAP2L CLCA2 CLEC19A CLPTM1 CLRN2 CLRN3 CLSPN CLSTN1 CMTM6 CMTR2 CNBD2 CNGB1 CNKSR1 CNTN2 CNTNAP1 COASY COCH COG1 COG7 COL11A1 COL16A1 COL17A1 COL19A1 COL1A2 COL20A1 COL22A1 COL3A1 COL4A3 COL4A5 COL5A3 COL7A1 COQ10A COQ9 COX15 COX7A2 CPA3 CPA5 CPAP CPN1 CPS1 CRACDL CRB2 CREB3 CRISPLD2 CRLF2 CROCC2 CRTC2 CRYBA4 CRYBG3 CSF1 CSF1R CSMD3 CSN2 CTNND1 CTSC CTTNBP2 CUL7 CWC27 CWH43 CX3CL1 CYB561A3 CYLC1 CYP17A1 CYP4B1 CYREN DACH1 DACT1 DACT2 DAP3 DCAF12 DCBLD1 DCHS2 DCST1 DCSTAMP DDI1 DDX10 DDX50 DDX55 DDX56 DEFB126 DEFB129 DENND11 DENND1A DENND1B DENND3 DEPDC1 DEPDC7 DEUP1 DGLUCY DHTKD1 DHX29 DHX57 DLAT DLC1 DLGAP5 DMKN DMRTA1 DNA2 DNAAF2 DNAAF8 DNAH10 DNAH11 DNAH5 DNAH6 DNAH9 DNAJB7 DNAJC19 DNAJC22 DNASE2B DNHD1 DNMT1 DOCK10 DOCK11 DOCK2 DOCK4 DOCK6 DPEP3 DPY19L3 DPY19L4 DPYD DRC10 DRC11L DRC5 DSCAML1 DSG4 DSP DST DUOX2 DYNC2H1 DYRK3 DZANK1 DZIP1L EARS2 ECT2L EEA1 EEF1AKMT1 EEIG2 EFCAB12 EFCAB13 EFCAB3 EFCAB6 EFHB EIF2D EIF4G3 EIF5B EIPR1 ELF3 ELL3 ELOVL5 ELP1 EME1 EMILIN2 ENAM ENDOG ENPP7 ENTPD6 EPB41L3 EPC1 EPHA10 EPHB2 EPHB4 EPHX2 EPPK1 EPS8L3 ERICH3 ERICH5 ERICH6B ERN1 ESF1 ESPL1 ESS2 ETAA1 ETFBKMT ETFDH ETNPPL ETV3 EVC2 EXPH5 EXTL1 EYA4 F8 FABP4 FAF2 FAM120B FAM135A FAM135B FAM13B FAM151A FAM161A FAM161B FAM186A FAM220A FAM228A FAM3D FAM81B FAN1 FANCE FANCI FASTKD1 FAT1 FAT2 FAT3 FAT4 FATE1 FBN3 FBXO30 FBXO36 FBXW12 FCAMR FCAR FCER2 FCMR FCRL1 FCRL2 FCRL5 FCRLA FER1L6 FERD3L FGL2 FHDC1 FHOD1 FIGN FLG FLG2 FLT1 FMN1 FMO2 FMO4 FNIP2 FOCAD FPR1 FREM1 FREM2 FRMD7 FRMPD1 FRMPD2 FSD2 FSHR FSIP1 FUCA1 FYB1 G6PC3 GABPA GALNT11 GALNT12 GALNT17 GALNT5 GALNT6 GALNT8 GAPT GARNL3 GART GAS2L2 GAS2L3 GASK1B GBF1 GCM2 GEM GEMIN5 GFRAL GGA2 GHR GJA8 GJB6 GLI3 GLS2 GLYATL2 GLYATL3 GLYCTK GNL2 GNPTAB GNPTG GOLGA5 GOLGB1 GOT1L1 GP1BA GPATCH4 GPLD1 GPNMB GPR156 GPR179 GPR55 GPR65 GPR75 GPRIN2 GREB1L GRIK5 GRIN3A GSDMA GSDMB GSTO1 GTF2IRD1 GYS2 HADHB HAUS6 HCFC1R1 HDAC6 HDAC9 HDHD2 HEATR3 HEATR4 HEATR5A HEATR6 HELQ HELZ2 HERC1 HERPUD2 HFM1 HGD HGS HHAT HHIPL2 HIBCH HMGCR HMOX1 HOATZ HOXB13 HOXC11 HOXC8 HPS3 HPS5 HR HS3ST3A1 HSD17B3 HSPG2 HSPH1 HTR2B HTR3C HTR3D HUS1 HYDIN HYOU1 ICE1 IDE IFI35 IFI44 IFI44L IFNB1 IFT81 IGF2R IGSF10 IL17RE IL18RAP IL22RA1 IL22RA2 IL2RA IL31RA IL4R IL6 IL6R IL9 ILDR1 INO80 INSRR INTU IPPK IQCF2 IQSEC2 IRAG1 IRAK1BP1 IRS1 ISM2 ITGA10 ITGA5 ITGA8 ITGB1BP2 ITIH3 ITIH4 ITIH6 ITPRID2 ITSN1 IZUMO3 JHY KALRN KANK4 KAT2B KAT6A KATNIP KCNH7 KCNK1 KCNRG KCNS1 KDM5C KIAA0825 KIAA1549L KIAA1755 KIAA2012 KIF12 KIF13B KIF15 KIF18A KIF18B KIF2B KIF5B KIF7 KLB KLF17 KLHL30 KLK7 KMT2B KMT2D KNG1 KNSTRN KNTC1 KRCC1 KRI1 KRT15 KRT25 KRT36 KRT39 KRT40 KRT73 KRT74 KRT82 KRTAP27-1 KRTAP7-1 KRTCAP2 KTN1 L3MBTL2 LAG3 LAMA1 LAMA3 LAMA4 LAMC2 LAMP1 LARP1 LAYN LCA5L LCMT2 LCOR LCP2 LGALS12 LGALS3BP LHPP LIG1 LIN54 LLGL2 LMBR1 LMBR1L LMNTD1 LPGAT1 LPIN2 LPIN3 LRBA LRFN5 LRIG2 LRIG3 LRP2 LRP2BP LRP4 LRPPRC LRRC27 LRRC31 LRRC47 LRRC63 LRRC8E LRRD1 LRRIQ1 LRRIQ4 LRRK1 LRRN3 LSG1 LTAP1 LTF LVRN LY6G5C LYST LZTS1 MACF1 MAGED1 MAGI1 MAGIX MAML1 MAML3 MAN1A2 MAN2C1 MAP1A MAP1B MAP3K1 MAP3K19 MAP4 MAP4K1 MAST2 MAST4 MASTL MB21D2 MBL2 MBOAT4 MBOAT7 MCCC2 MCHR2 MCM10 MCM9 MCUR1 MDN1 MED24 MED25 MEGF6 MERTK MET METTL13 METTL23 METTL25 MFHAS1 MICAL1 MICAL2 MINDY1 MIPEP MISP MLH3 MLIP MLPH MMEL1 MMP25 MNS1 MOCOS MOGAT1 MOGAT2 MOK MPHOSPH9 MPL MPP1 MPZL3 MRC1 MRM1 MRPS9 MS4A18 MSGN1 MTBP MTFR2 MTHFD1L MTMR12 MTMR4 MTMR7 MTMR9 MTRF1 MTUS1 MUC15 MUC20 MUC4 MUS81 MYBPC1 MYCBPAP MYH1 MYH6 MYO18B MYO19 MYO1H MYO9B MYOC MYOM2 MYRF MYT1L NAA10 NACAD NAP1L3 NARF NBEA NCAPG2 NCAPH NCKAP1L NCOA3 NCOA6 NCOA7 NCOR1 NCR1 NCR2 NDNF NDUFS1 NEB NEDD1 NEDD4 NEDD9 NEK4 NELL2 NEMF NES NETO2 NFASC NFATC3 NGEF NHSL1 NHSL3 NID1 NKTR NLRP12 NLRP5 NMD3 NMNAT3 NMT2 NOB1 NOL8 NOM1 NOP2 NOX5 NPFFR2 NPHP1 NPHS1 NPTN NR1I3 NR3C2 NRIP3 NRK NRP1 NRXN1 NSD3 NSL1 NSUN6 NTAQ1 NTN4 NUDC NUDT13 NUMA1 NUP133 NUP210 NUP210L NUP214 NUP54 NVL NWD2 NYAP1 OAS3 OBI1 OCLN OGA OGFRL1 OLFM4 OMA1 OMD OPA1 OR10J5 OR13D1 OR14J1 OR1L1 OR2B2 OR2G2 OR2G3 OR3A1 OR3A2 OR4C5 OR4D2 OR5AC2 OR5B21 OR6J1 OR6K2 OR6S1 OR7E24 ORAI3 ORC1 OS9 OSGIN2 OSMR OSTN OTOG OTOP1 OTUD4 OXA1L OXGR1 OXR1 P2RY12 P4HA1 P4HA2 PACC1 PAFAH2 PALM2AKAP2 PAM PAPOLG PAPPA2 PARD3 PARG PARP14 PARP2 PARP9 PARPBP PATJ PATL2 PAXIP1 PCDH15 PCDHB1 PCDHGC5 PCLO PCNT PCSK5 PDCD11 PDCD1LG2 PDE6A PDE9A PDILT PDK4 PDLIM5 PDP2 PDPK1 PDPR PDZD8 PDZK1 PEAK1 PEBP4 PELI3 PER3 PEX10 PEX14 PHACTR2 PHEX PHF2 PHKA2 PHLDB1 PHLDB2 PHLPP2 PIGL PIGR PIGV PIGW PIH1D2 PIK3C2A PIK3C2G PIK3C3 PIK3R4 PIKFYVE PINK1 PIP5K1C PIWIL4 PKD1 PKD1L1 PKDREJ PKHD1L1 PLA1A PLA2G4E PLB1 PLBD1 PLCH1 PLCH2 PLD1 PLEKHG1 PLEKHM1 PLIN2 PLK4 PLK5 PLOD1 PLS1 PM20D1 PMS1 PNPLA1 POC1A POLD3 POLE POLE2 POM121L2 PON3 POP1 POR POSTN POU6F2 PPARGC1A PPFIA4 PPFIBP1 PPIP5K1 PPM1G PPP1R12C PPP1R15B PPP1R27 PPP1R3A PPP4R4 PPP5C PPRC1 PRAM1 PRDM1 PRDM13 PRDM16 PRDX5 PREX1 PREX2 PRKAA2 PRMT9 PROCA1 PRR12 PRR36 PRRC2A PRRC2B PRSS16 PRSS35 PRSS37 PRSS48 PRSS53 PRUNE2 PRX PSMA8 PSMB11 PTAFR PTCH2 PTGES2 PTGR3 PTHLH PTPN3 PTPRF PTPRZ1 PUM3 PUS7 QNG1 QRSL1 R3HCC1 R3HCC1L RAB26 RAB3B RABGAP1L RABGGTA RAD21 RAD9B RAI14 RALGAPA1 RALGAPB RALGDS RANBP3L RANBP6 RAPGEF5 RASGEF1B RASGRP4 RASSF3 RAVER2 RBL1 RBM28 RBM34 RBM43 RBM44 RBMS2 RC3H2 RCSD1 RDH14 RDH5 RESF1 REV1 RFTN2 RGL2 RGS2 RGS7BP RHBDD2 RHBDF2 RHOT2 RIC3 RIF1 RIN1 RIN2 RIPOR2 RMP64 RNASE11 RNASE9 RNF115 RNF123 RNF128 RNF135 RNF146 RNF150 RNF175 RNF215 RNF40 RNFT1 RNMT ROBO1 ROBO2 ROBO3 ROPN1L ROR1 ROS1 RP1 RP1L1 RPAP1 RPH3AL RPL37A RPS17 RRP1 RTL4 RTN4 RTTN RUBCN RUBCNL RUSC2 RWDD2B RXFP2 RXYLT1 RYR1 S100PBP SACK1D SACS SAFB2 SALL4 SAMD7 SARM1 SAYSD1 SBNO2 SCAF11 SCAF4 SCG3 SCN10A SCUBE3 SCYL1 SDE2 SDHAF3 SDR9C7 SEC14L5 SEC23IP SEC24C SEC31B SECISBP2 SECISBP2L SEL1L SELENBP1 SEMA3E SEMA6D SENP5 SERPINA12 SERPINB5 SERPINB8 SERPINF2 SETD2 SETMAR SF3A3 SGO2 SGPL1 SH3PXD2A SH3TC1 SHANK2 SHD SHLD2 SHPRH SHQ1 SHROOM2 SI SIDT1 SIRPB2 SIRT1 SIT1 SIX2 SKA1 SKI SKIC3 SLC10A2 SLC11A1 SLC12A1 SLC13A1 SLC13A2 SLC15A2 SLC16A5 SLC16A9 SLC18B1 SLC22A11 SLC22A15 SLC22A4 SLC25A18 SLC25A23 SLC25A34 SLC25A36 SLC26A2 SLC26A4 SLC29A3 SLC35F2 SLC36A2 SLC37A3 SLC39A12 SLC43A1 SLC44A4 SLC47A1 SLC5A1 SLC6A13 SLC6A6 SLC7A1 SLC9A1 SLC9C1 SLCO6A1 SLF2 SLK SMAD7 SMAP1 SMARCAL1 SMARCD2 SMC1B SMCO1 SMCR8 SMTN SMURF1 SMYD1 SNAP91 SNRNP27 SNX22 SOCS4 SORCS3 SORL1 SOX8 SP4 SPATA21 SPATA31F3 SPATA31H1 SPATC1 SPATS2L SPEG SPEM2 SPEN SPHKAP SPINK5 SPN SPOCK3 SPR SPRING1 SPTBN5 SPX SRL SRPX SRRD SRRM2 SRRM3 SSC5D SSH1 SSH2 SSX2IP STAG3 STIL STK32B STK38L STOML1 STPG2 STRC STX10 STX16 STX4 STXBP5L STYXL1 SUCO SULT1C3 SULT1C4 SUMF2 SUN5 SURF6 SUSD1 SVIL SYDE2 SYNE1 SYNE2 SYNM SYT14 TACR1 TAF4B TAS2R3 TASOR TASOR2 TAX1BP1 TBC1D4 TBC1D8 TBCC TBK1 TCERG1L TCF20 TCP11X2 TCTN3 TDRD12 TDRD15 TEDC2 TENM4 TEP1 TET1 TEX11 TEX15 TEX9 TF TG TGFBRAP1 TGM5 THEM4 THNSL1 THNSL2 THSD1 THSD4 THSD7B THUMPD1 TICAM1 TICRR TIMELESS TIPE3 TJP2 TLR3 TM4SF4 TMC2 TMC5 TMCO4 TMEM117 TMEM132E TMEM14A TMEM154 TMEM161A TMEM181 TMEM201 TMEM25 TMEM253 TMEM268 TMEM38A TMEM63C TMEM71 TMEM86B TMEM8B TMPRSS11B TMTC1 TNFAIP2 TNFSF9 TNIP3 TNN TNS4 TOM1L1 TOPAZ1 TOR1AIP1 TOR1AIP2 TOR3A TP53BP1 TP53BP2 TPD52L3 TPH2 TPRG1 TRAF5 TRAK1 TRAP1 TRAPPC11 TREML2 TRHR TRIM15 TRIM25 TRIM55 TRIM56 TRIML2 TRIP6 TRIT1 TRMT2A TRMT61B TRPM8 TSC2 TSC22D1 TSPAN1 TSPAN11 TTBK2 TTC12 TTC14 TTC23 TTC28 TTC3 TTF1 TTI1 TTLL5 TTLL6 TTN TTPAL TUBB1 TULP2 TUT4 TXNIP TYK2 TYR UBA6 UBE2Q1 UBE3B UBE3C UBE3D UBOX5 UBQLN3 UBQLNL UBR3 UBR4 UBXN1 UBXN4 UGGT2 UNC13B UNC50 UNC5CL UNC79 UPF2 UPF3A UPK1B UPK2 URB1 USH1C USP11 USP29 USP32 USP34 USP38 USP44 USP50 USP8 USPL1 UTP20 UTP3 VAC14 VASP VCAN VDR VEGFD VEPH1 VIL1 VN1R2 VPS13A VPS13B VPS29 VPS8 VSIG2 VSIG4 VSIG8 VTCN1 VWA3A VWA8 WARS1 WBP1 WDFY1 WDFY3 WDR25 WDR26 WDR3 WDR46 WDR6 WDR64 WDR70 WDR75 WDR87 WDR90 WEE2 WHRN WNK2 WNK3 WRAP53 WRN WWC1 WWC2 XIRP2 XRRA1 YAP1 YARS1 YBX3 YEATS2 YIPF1 ZBBX ZBTB10 ZBTB21 ZBTB40 ZC3H11D ZC3H12B ZC3H12C ZC3H6 ZC3H7B ZC3HAV1 ZCCHC17 ZCCHC8 ZDHHC12 ZDHHC20 ZDHHC4 ZFC3H1 ZFHX2 ZFYVE27 ZFYVE9 ZMYM2 ZMYM4 ZMYM6 ZMYND15 ZNF2 ZNF217 ZNF263 ZNF287 ZNF292 ZNF318 ZNF341 ZNF382 ZNF438 ZNF462 ZNF507 ZNF583 ZNF638 ZNF652 ZNF804A ZP1 ZP4 ZPLD1 ZSCAN20 ZUP1 ZW10 ZYG11B ZZEF1

Column: mammoth_supplementary_material_1_dsx007.xls-AsE_fixed_aa_substitutions-TSL
Caption: protein-coding genes with a start loss and 18 protein-coding genes with pre-mature stop codons (**Supplementary Material S1**)  Click here for additional data file
Genes (1573): A2M A2ML1 A3GALT2 AADAC AAK1 AATF ABCA12 ABCA3 ABCA4 ABCA6 ABCA9 ABCB11 ABCB4 ABCB5 ABCC1 ABCC11 ABCC2 ABCC3 ABCG1 ABHD5 ABI3 ACACB ACADM ACAN ACCSL ACD ACIN1 ACKR1 ACOX2 ACOX3 ACSL1 ACSS2 ACTBL2 ADAM28 ADAM9 ADAMTSL1 ADAMTSL4 ADCK2 ADCY7 ADGRE1 ADGRE2 ADGRE3 ADGRF1 ADGRF3 ADGRG3 ADGRG4 ADGRG7 ADGRL2 ADGRV1 ADORA2B ADORA3 ADPRHL1 AEN AFAP1L1 AFDN AFG1L AFTPH AGFG2 AGTRAP AHCTF1 AHNAK AHNAK2 AKAP3 AKAP8L AKIP1 AKR1A1 ALB ALDH1A3 ALDH1B1 ALDH3A1 ALDH4A1 ALDH7A1 ALDH9A1 ALG11 ALG13 ALKBH3 ALMS1 ALPK1 ALPK2 AMACR AMBP AMER1 AMTN ANKDD1B ANKK1 ANKRD10 ANKRD12 ANKRD17 ANKRD50 ANKRD53 ANKRD61 ANKZF1 ANLN ANO5 ANO6 AOX1 AP4B1 APAF1 APC APCDD1 APLN APOF APOLD1 APOO ARAF ARAP3 AREL1 ARFGAP3 ARHGAP11A ARHGAP20 ARHGAP30 ARHGAP36 ARHGAP4 ARHGEF12 ARHGEF2 ARHGEF26 ARHGEF9 ARID1A ARMC9 ARSG ASB2 ASCL4 ASIC1 ASTE1 ASXL1 ASXL3 ATAD5 ATG10 ATG16L1 ATG2B ATG7 ATM ATP10B ATP11A ATP11B ATP13A4 ATP1A4 ATP2C2 ATP6V1B1 ATRN ATRX ATXN7 ATXN7L2 AVEN AWAT2 AXDND1 AXIN1 AXL AZGP1 B2M B3GALT1 B4GALT6 BAAT BAD BBS12 BBS2 BCAM BCLAF3 BCORL1 BDKRB2 BEND3 BFAR BICC1 BIRC3 BIRC6 BLNK BLTP2 BLTP3A BLTP3B BMP2K BNIPL BOD1L1 BORA BPIFA1 BPIFB1 BPTF BRCA1 BRCA2 BRIP1 BRSK2 BSN BST2 BUB1 BUD13 C10orf90 C12orf43 C17orf67 C19orf18 C1orf116 C1orf167 C20orf173 C2CD2 C3AR1 C5orf22 C5orf34 C5orf52 C6 C9 CA6 CABIN1 CACNA1E CACNA2D4 CACNB2 CAD CALHM6 CAMKK2 CAPN5 CAPS2 CASD1 CASP8AP2 CATSPER1 CBLC CC2D1B CC2D2A CCBE1 CCDC110 CCDC125 CCDC136 CCDC141 CCDC146 CCDC15 CCDC163 CCDC198 CCDC22 CCDC27 CCDC57 CCDC77 CCDC88A CCDC88C CCL24 CCN3 CCNJ CCP110 CD109 CD163L1 CD177 CD180 CD1C CD244 CD38 CD40 CD44 CD68 CDC5L CDC6 CDCA2 CDH16 CDH17 CDH23 CDH3 CDH6 CDHR2 CDK12 CDK15 CDON CDRT4 CELSR1 CENPE CENPF CEP120 CEP126 CEP152 CEP162 CEP170 CEP170B CEP192 CEP250 CEP290 CEP63 CEP95 CER1 CERS2 CES2 CES3 CFAP107 CFAP20DC CFAP221 CFAP410 CFAP44 CFAP57 CHAC2 CHAF1B CHD6 CHD7 CHI3L2 CHIA CHRDL1 CILP2 CIMIP2B CIP2A CIRSR CKAP2L CLCA2 CLEC19A CLPTM1 CLRN2 CLRN3 CLSPN CLSTN1 CMTM6 CMTR2 CNBD2 CNGB1 CNKSR1 CNTN2 CNTNAP1 COASY COCH COG1 COG7 COL11A1 COL16A1 COL17A1 COL19A1 COL1A2 COL20A1 COL22A1 COL3A1 COL4A3 COL4A5 COL5A3 COL7A1 COQ10A COQ9 COX15 COX7A2 CPA3 CPA5 CPAP CPN1 CPS1 CRACDL CRB2 CREB3 CRISPLD2 CRLF2 CROCC2 CRTC2 CRYBA4 CRYBG1 CRYBG3 CSF1 CSF1R CSMD3 CSN2 CTNND1 CTSC CTTNBP2 CUL7 CWC27 CWH43 CX3CL1 CYB561A3 CYLC1 CYP17A1 CYP4B1 CYREN DACH1 DACT1 DACT2 DAP3 DCAF12 DCBLD1 DCHS2 DCST1 DCSTAMP DDI1 DDX10 DDX50 DDX55 DDX56 DEFB126 DEFB129 DENND11 DENND1A DENND1B DENND3 DEPDC1 DEPDC7 DEUP1 DGLUCY DHTKD1 DHX29 DHX57 DLAT DLC1 DLGAP5 DMKN DMRTA1 DNA2 DNAAF2 DNAAF8 DNAH10 DNAH11 DNAH5 DNAH6 DNAH9 DNAJB7 DNAJC19 DNAJC22 DNASE2B DNHD1 DNMT1 DOCK10 DOCK11 DOCK2 DOCK4 DOCK6 DPEP3 DPY19L3 DPY19L4 DPYD DRC10 DRC11L DRC5 DSCAML1 DSG4 DSP DST DUOX2 DYNC2H1 DYRK3 DZANK1 DZIP1L EARS2 ECT2L EEA1 EEF1AKMT1 EEIG2 EFCAB12 EFCAB13 EFCAB3 EFCAB6 EFHB EFL1 EIF2D EIF4G3 EIF5B EIPR1 ELF3 ELL3 ELOVL5 ELP1 EME1 EMILIN2 ENAM ENDOG ENPP7 ENTPD6 EPB41L3 EPC1 EPHA10 EPHB2 EPHB4 EPHX2 EPPK1 EPS8L3 ERICH3 ERICH5 ERICH6B ERN1 ESF1 ESPL1 ESS2 ETAA1 ETFBKMT ETFDH ETNPPL ETV3 EVC2 EXPH5 EXTL1 EYA4 F8 FABP4 FAF2 FAM120B FAM135A FAM135B FAM13B FAM151A FAM161A FAM161B FAM186A FAM220A FAM228A FAM3D FAM81B FAN1 FANCE FANCI FASTKD1 FAT1 FAT2 FAT3 FAT4 FATE1 FBN3 FBXO30 FBXO36 FBXW12 FCAMR FCAR FCER2 FCMR FCRL1 FCRL2 FCRL5 FCRLA FER1L6 FERD3L FGL2 FHDC1 FHOD1 FIGN FLG FLG2 FLT1 FMN1 FMO2 FMO4 FNIP2 FOCAD FPR1 FREM1 FREM2 FRMD7 FRMPD1 FRMPD2 FSD2 FSHR FSIP1 FUCA1 FYB1 G6PC3 GABPA GALNT11 GALNT12 GALNT17 GALNT5 GALNT6 GALNT8 GAPT GARNL3 GART GAS2L2 GAS2L3 GASK1B GBF1 GCM2 GEM GEMIN5 GFRAL GGA2 GHR GJA8 GJB6 GLI3 GLS2 GLYATL2 GLYATL3 GLYCTK GNL2 GNPTAB GNPTG GOLGA5 GOLGB1 GOT1L1 GP1BA GPATCH4 GPLD1 GPNMB GPR156 GPR179 GPR55 GPR65 GPR75 GPRIN2 GREB1L GRIK5 GRIN3A GSDMA GSDMB GSTO1 GTF2IRD1 GYS2 HADHB HAUS6 HCFC1R1 HDAC6 HDAC9 HDHD2 HEATR3 HEATR4 HEATR5A HEATR6 HELQ HELZ2 HERC1 HERPUD2 HFM1 HGD HGS HHAT HHIPL2 HIBCH HMGCR HMOX1 HOATZ HOXB13 HOXC11 HOXC8 HPS3 HPS5 HR HS3ST3A1 HSD17B3 HSPG2 HSPH1 HTR2B HTR3C HTR3D HUS1 HYDIN HYOU1 ICE1 IDE IFI35 IFI44 IFI44L IFNB1 IFT81 IGF2R IGSF10 IL17RE IL18RAP IL22RA1 IL22RA2 IL2RA IL31RA IL4R IL6 IL6R IL9 ILDR1 INO80 INSRR INTU IPPK IQCF2 IQSEC2 IRAG1 IRAK1BP1 IRS1 ISM2 ITGA10 ITGA5 ITGA8 ITGB1BP2 ITIH3 ITIH4 ITIH6 ITPRID2 ITSN1 IZUMO3 JHY KALRN KANK4 KAT2B KAT6A KATNIP KCNH7 KCNK1 KCNRG KCNS1 KDM5C KIAA0825 KIAA1549L KIAA1755 KIAA2012 KIF12 KIF13B KIF15 KIF18A KIF18B KIF2B KIF5B KIF7 KLB KLF17 KLHL30 KLK7 KMT2B KMT2D KNG1 KNSTRN KNTC1 KRCC1 KRI1 KRT15 KRT25 KRT36 KRT39 KRT40 KRT73 KRT74 KRT82 KRTAP27-1 KRTAP7-1 KRTCAP2 KTN1 L3MBTL2 LAG3 LAMA1 LAMA3 LAMA4 LAMC2 LAMP1 LARP1 LAYN LCA5L LCMT2 LCP2 LGALS12 LGALS3BP LHPP LIG1 LIN54 LLGL2 LMBR1 LMBR1L LMNTD1 LPGAT1 LPIN2 LPIN3 LRBA LRFN5 LRIG2 LRIG3 LRP2 LRP2BP LRP4 LRPPRC LRRC27 LRRC31 LRRC47 LRRC63 LRRC8E LRRD1 LRRIQ1 LRRIQ4 LRRK1 LRRN3 LSG1 LTAP1 LTF LVRN LY6G5C LYST LZTS1 MACF1 MAGED1 MAGI1 MAGIX MAML1 MAML3 MAN1A2 MAN2C1 MAP1A MAP1B MAP3K1 MAP3K19 MAP4 MAP4K1 MARCHF6 MARCHF8 MARS1 MAST2 MAST4 MASTL MB21D2 MBL2 MBOAT4 MBOAT7 MCCC2 MCHR2 MCM10 MCM9 MCUR1 MDN1 MED24 MED25 MEGF6 MERTK MET METTL13 METTL23 METTL25 MFHAS1 MICAL1 MINDY1 MIPEP MISP MLH3 MLIP MLPH MMEL1 MMP25 MNS1 MOCOS MOGAT1 MOGAT2 MOK MPHOSPH9 MPL MPP1 MPZL3 MRC1 MRM1 MRPS9 MS4A18 MSGN1 MTBP MTFR2 MTHFD1L MTMR12 MTMR4 MTMR7 MTMR9 MTRF1 MTUS1 MUC15 MUC20 MUC4 MUS81 MYBPC1 MYCBPAP MYH1 MYH6 MYO18B MYO19 MYO1H MYO9B MYOC MYOM2 MYRF MYT1L NAA10 NAA80 NACAD NAP1L3 NARF NBEA NCAPG2 NCAPH NCKAP1L NCOA3 NCOA6 NCOA7 NCOR1 NCR1 NCR2 NDNF NDUFS1 NEB NEDD1 NEDD4 NEDD9 NEK4 NELL2 NEMF NES NETO2 NFASC NFATC3 NGEF NHSL1 NHSL3 NID1 NKTR NLRP12 NLRP5 NMD3 NMNAT3 NMT2 NOB1 NOL8 NOM1 NOP2 NOX5 NPFFR2 NPHP1 NPHS1 NPTN NR1I3 NR3C2 NRIP3 NRK NRP1 NRXN1 NSD3 NSL1 NSUN6 NTAQ1 NTN4 NUDC NUDT13 NUMA1 NUP133 NUP210 NUP210L NUP214 NUP54 NVL NWD2 NYAP1 OAS3 OBI1 OCLN OGA OGFRL1 OLFM4 OMA1 OMD OPA1 OR10J5 OR13D1 OR14J1 OR1L1 OR2B2 OR2G2 OR2G3 OR3A1 OR3A2 OR4C5 OR4D2 OR5AC2 OR5B21 OR6J1 OR6K2 OR6S1 OR7E24 ORAI3 ORC1 OS9 OSGIN2 OSMR OSTN OTOG OTOP1 OTUD4 OXA1L OXGR1 OXR1 P2RY12 P4HA1 P4HA2 PACC1 PAFAH2 PAM PAPOLG PAPPA2 PARD3 PARG PARP14 PARP2 PARP9 PARPBP PATJ PATL2 PAXIP1 PCDH15 PCDHB1 PCDHGC5 PCLO PCNT PCSK5 PDCD11 PDCD1LG2 PDE6A PDE9A PDILT PDK4 PDLIM5 PDP2 PDPK1 PDPR PDZD8 PDZK1 PEAK1 PEBP4 PELI3 PER3 PEX10 PEX14 PHACTR2 PHEX PHF2 PHKA2 PHLDB1 PHLDB2 PHLPP2 PIGL PIGR PIGV PIGW PIH1D2 PIK3C2A PIK3C2G PIK3C3 PIK3R4 PIKFYVE PINK1 PIP5K1C PIWIL4 PKD1 PKD1L1 PKDREJ PKHD1L1 PLA1A PLA2G4E PLB1 PLBD1 PLCH1 PLCH2 PLD1 PLEKHG1 PLEKHM1 PLIN2 PLK4 PLK5 PLOD1 PLS1 PM20D1 PMS1 PNPLA1 POC1A POLD3 POLE POLE2 POM121L2 PON3 POP1 POR POSTN POU6F2 PPARGC1A PPFIA4 PPFIBP1 PPIP5K1 PPM1G PPP1R12C PPP1R15B PPP1R27 PPP1R3A PPP4R4 PPP5C PPRC1 PRAM1 PRDM1 PRDM13 PRDM16 PRDX5 PREX1 PREX2 PRKAA2 PRMT9 PROCA1 PRR12 PRR36 PRRC2A PRRC2B PRSS16 PRSS35 PRSS37 PRSS48 PRSS53 PRUNE2 PRX PSMA8 PSMB11 PTAFR PTCH2 PTGES2 PTGR3 PTHLH PTPN3 PTPRF PTPRZ1 PUM3 PUS7 QARS1 QNG1 QRSL1 R3HCC1 R3HCC1L RAB26 RAB3B RABGAP1L RABGGTA RAD21 RAD9B RAI14 RALGAPA1 RALGAPB RALGDS RANBP3L RANBP6 RAPGEF5 RASGEF1B RASGRP4 RASSF3 RAVER2 RBL1 RBM28 RBM34 RBM43 RBM44 RBMS2 RC3H2 RCSD1 RDH14 RDH5 RESF1 REV1 RFTN2 RGL2 RGS2 RGS7BP RHBDD2 RHBDF2 RHOT2 RIC3 RIF1 RIN1 RIN2 RIPOR2 RMP64 RNASE11 RNASE9 RNF115 RNF123 RNF128 RNF135 RNF146 RNF150 RNF175 RNF215 RNF40 RNFT1 RNMT ROBO1 ROBO2 ROBO3 ROPN1L ROR1 ROS1 RP1 RP1L1 RPAP1 RPH3AL RPL37A RPS17 RRP1 RTL4 RTN4 RTTN RUBCN RUBCNL RUSC2 RWDD2B RXFP2 RXYLT1 RYR1 S100PBP SACK1D SACS SAFB2 SALL4 SAMD7 SARM1 SAYSD1 SBNO2 SCAF11 SCAF4 SCG3 SCN10A SCUBE3 SCYL1 SDE2 SDHAF3 SDR9C7 SEC14L5 SEC23IP SEC24C SEC31B SECISBP2 SECISBP2L SEL1L SELENBP1 SEMA3E SEMA6D SENP5 SERPINA12 SERPINB5 SERPINB8 SERPINF2 SETD2 SETMAR SF3A3 SGO2 SGPL1 SH3PXD2A SH3TC1 SHANK2 SHD SHLD2 SHPRH SHQ1 SHROOM2 SI SIDT1 SIRPB2 SIRT1 SIT1 SIX2 SKA1 SKI SKIC3 SLC10A2 SLC11A1 SLC12A1 SLC13A1 SLC13A2 SLC15A2 SLC16A5 SLC16A9 SLC18B1 SLC22A11 SLC22A15 SLC22A4 SLC25A18 SLC25A23 SLC25A34 SLC25A36 SLC26A2 SLC26A4 SLC29A3 SLC35F2 SLC36A2 SLC37A3 SLC39A12 SLC43A1 SLC44A4 SLC47A1 SLC5A1 SLC6A13 SLC6A6 SLC7A1 SLC9A1 SLC9C1 SLCO6A1 SLF2 SLK SMAD7 SMAP1 SMARCAL1 SMARCD2 SMC1B SMCO1 SMCR8 SMTN SMURF1 SMYD1 SNAP91 SNRNP27 SNX22 SOCS4 SORCS3 SORL1 SOX8 SP4 SPATA21 SPATA31F3 SPATA31H1 SPATC1 SPATS2L SPEG SPEM2 SPEN SPHKAP SPINK5 SPN SPOCK3 SPR SPRING1 SPTBN5 SPX SRL SRPX SRRD SRRM2 SRRM3 SSC5D SSH1 SSH2 SSX2IP STAG3 STIL STK32B STK38L STOML1 STPG2 STRC STX10 STX16 STX4 STXBP5L STYXL1 SUCO SULT1C3 SULT1C4 SUMF2 SUN5 SURF6 SUSD1 SVIL SYDE2 SYNE1 SYNE2 SYNM SYT14 TACR1 TAF4B TAS2R3 TASOR TASOR2 TAX1BP1 TBC1D4 TBC1D8 TBCC TBK1 TCERG1L TCF20 TCP11X2 TCTN3 TDRD12 TDRD15 TEDC2 TENM4 TEP1 TET1 TEX11 TEX15 TEX9 TF TG TGFBRAP1 TGM5 THEM4 THNSL1 THNSL2 THSD1 THSD4 THSD7B THUMPD1 TICAM1 TICRR TIMELESS TIPE3 TJP2 TLR3 TM4SF4 TMC2 TMC5 TMCO4 TMEM117 TMEM132E TMEM14A TMEM154 TMEM161A TMEM181 TMEM201 TMEM25 TMEM253 TMEM268 TMEM38A TMEM63C TMEM71 TMEM86B TMEM8B TMPRSS11B TMTC1 TNFAIP2 TNFSF9 TNIP3 TNN TNS4 TOM1L1 TOPAZ1 TOR1AIP1 TOR1AIP2 TOR3A TP53BP1 TP53BP2 TPD52L3 TPH2 TPRG1 TRAF5 TRAK1 TRAP1 TRAPPC11 TREML2 TRHR TRIM15 TRIM25 TRIM55 TRIM56 TRIML2 TRIP6 TRIT1 TRMT2A TRMT61B TRPM8 TSC2 TSC22D1 TSPAN1 TSPAN11 TTBK2 TTC12 TTC14 TTC23 TTC28 TTC3 TTF1 TTI1 TTLL5 TTLL6 TTN TTPAL TUBB1 TULP2 TUT4 TXNIP TYK2 TYR UBA6 UBE2Q1 UBE3B UBE3C UBE3D UBOX5 UBQLN3 UBQLNL UBR3 UBR4 UBXN1 UBXN4 UGGT2 UNC13B UNC50 UNC5CL UNC79 UPF2 UPF3A UPK1B UPK2 URB1 USH1C USP11 USP29 USP32 USP34 USP38 USP44 USP50 USP8 USPL1 UTP20 UTP3 VAC14 VASP VCAN VDR VEGFD VEPH1 VIL1 VN1R2 VPS13A VPS13B VPS29 VPS8 VSIG2 VSIG4 VSIG8 VTCN1 VWA3A VWA8 WARS1 WBP1 WDFY1 WDFY3 WDR25 WDR26 WDR3 WDR46 WDR6 WDR64 WDR70 WDR75 WDR87 WDR90 WEE2 WHRN WNK2 WNK3 WRAP53 WRN WWC1 WWC2 XIRP2 XRRA1 YAP1 YARS1 YBX3 YEATS2 YIPF1 ZBBX ZBTB10 ZBTB21 ZBTB40 ZC3H11D ZC3H12B ZC3H12C ZC3H6 ZC3H7B ZC3HAV1 ZCCHC17 ZCCHC8 ZDHHC12 ZDHHC20 ZDHHC4 ZFC3H1 ZFHX2 ZFYVE27 ZFYVE9 ZMYM2 ZMYM4 ZMYM6 ZMYND15 ZNF2 ZNF217 ZNF263 ZNF287 ZNF292 ZNF318 ZNF341 ZNF382 ZNF438 ZNF462 ZNF507 ZNF583 ZNF638 ZNF652 ZNF804A ZP1 ZP4 ZPLD1 ZSCAN20 ZUP1 ZW10 ZYG11B ZZEF1
